Source: Rummagene, which extracts columns of genes from supplementary tables. Genes are given as human symbols even where the study used another organism, and not in the table's order.

Genes (2186): A1CF AAGAB ABAT ABCA12 ABCB4 ABCB9 ABCC4 ABCC5 ABCC9 ABCE1 ABCG1 ABHD11 ABHD17B ABHD2 ABI1 ABL2 ABLIM1 ABLIM2 ABR ACADM ACAN ACBD5 ACD ACE ACIN1 ACOT7 ACOT9 ACP1 ACSF3 ACSL4 ACSM3 ACTA2 ACTL6A ACTN1 ACTR2 ACTR3B ACVR1 ACY1 ADA2 ADAM22 ADAM29 ADAMTS2 ADAR ADGRE1 ADGRF3 ADGRG1 ADGRG6 ADK ADORA1 ADSS1 AFF3 AFTPH AGA AGAP3 AGBL5 AGFG1 AGO2 AGPAT1 AGPAT2 AHCYL1 AIF1 AIF1L AIPL1 AK2 AK3 AK4 AKAP9 AKIP1 AKIRIN1 AKT1 AKT2 ALCAM ALDH16A1 ALDH2 ALDH7A1 ALDOA ALS2 AMD1 AMDHD2 AMER3 AMMECR1 AMMECR1L AMOT AMOTL2 AMPD1 AMPD2 AMPH AMZ2 ANAPC11 ANAPC5 ANK2 ANKHD1 ANKRD17 ANKRD33 ANKRD46 ANTKMT ANTXR1 AP1AR AP2A1 AP2A2 AP3B1 AP3D1 AP3M2 AP5S1 APBB1 APBB3 APEX2 APH1A APH1B APLP2 APOBEC3A APOL1 APOL3 APOL4 APOLD1 APTX AQP10 AQP4 ARAF ARAP1 ARB2A ARCN1 ARFGAP3 ARFIP2 ARHGAP17 ARHGAP22 ARHGAP26 ARHGAP30 ARHGAP33 ARHGEF1 ARHGEF11 ARHGEF3 ARHGEF4 ARID1B ARL17A ARL2 ARL4A ARL6IP4 ARMC8 ARMCX3 ARRB2 ARRDC2 ARSA ART3 ASB6 ASB7 ASCC2 ASGR1 ASH2L ASL ASNS ASPN ASRGL1 ASTN2 ATAD3A ATF2 ATF7 ATF7IP2 ATG10 ATG13 ATG16L1 ATG4A ATG4C ATL2 ATP11A ATP13A2 ATP1A1 ATP2A1 ATP2A2 ATP2B4 ATP2C1 ATP6V0B ATP6V0C ATP6V1E1 ATP6V1H ATP8B2 ATP8B3 ATXN1 ATXN10 ATXN2L ATXN3 ATXN7L3 AURKA AUTS2 AXL AZI2 BABAM1 BABAM2 BACC1 BANK1 BANP BASP1 BBX BCAN BCAR3 BCAT2 BCL2 BCL2L1 BCL2L11 BCL2L2 BCL7A BCL7B BCOR BCR BCS1L BDH1 BEND2 BEX2 BEX4 BEX5 BIRC2 BMAL1 BMAL2 BMERB1 BMP2K BORCS7 BPGM BPIFA3 BPTF BRCC3 BRD4 BRD8 BRF1 BRSK2 BTBD3 BTF3 BTN3A1 BTN3A2 BTN3A3 BTNL8 BUB3 BZW2 C10orf105 C11orf71 C12orf42 C14orf93 C15orf40 C1S C1orf116 C2 C22orf23 C6orf136 C8orf34 C9orf72 CAB39 CAB39L CABP1 CABYR CACNA1A CACNA1B CACNA1C CACNA1D CACNA1E CACNA1F CACNA1I CACNA2D2 CACNB3 CACYBP CADM3 CADPS2 CAGE1 CALB2 CALCOCO1 CALN1 CAMK1D CAMTA1 CAND2 CAP1 CAPG CAPN10 CAPN2 CAPRIN1 CAPRIN2 CAPS CAPZB CARF CASK CASP2 CASP3 CASP8AP2 CASP9 CAST CATSPER2 CATSPERE CATSPERQ CBFB CBX1 CBX3 CBX5 CCDC110 CCDC17 CCDC178 CCDC34 CCDC7 CCDC88A CCHCR1 CCK CCN6 CCND3 CCNG1 CCNL2 CCNQ CCNT2 CCNYL1 CCPG1 CCT2 CCT3 CCT4 CD200R1 CD200R1L CD276 CD2BP2 CD33 CD34 CD37 CD40 CD46 CD63 CD79A CD82 CD8A CD8B CDC14A CDC25C CDC42BPA CDC42EP3 CDC42SE1 CDC42SE2 CDCA8 CDH24 CDH4 CDK11A CDK13 CDK15 CDK17 CDK18 CDK2AP1 CDK2AP2 CDK5RAP2 CDKL5 CDKN1C CDKN2C CDKN2D CEACAM1 CEACAM20 CELF5 CEMIP2 CENPO CENPS-CORT CEP112 CEP120 CEP170 CEP78 CEP83 CEPT1 CERS2 CES2 CES3 CES4A CES5A CFAP251 CFAP263 CFAP299 CFAP410 CFH CFLAR CGGBP1 CGNL1 CGREF1 CHCHD7 CHD1L CHFR CHIA CHKA CHMP1A CHMP3 CHPF CHRNB4 CHST12 CHST15 CHTOP CIDEC CITED1 CKLF-CMTM1 CKMT1B CLCN3 CLCN4 CLCN5 CLCN6 CLEC12A CLEC17A CLEC18A CLEC4C CLECL1 CLINT1 CLIP1 CLP1 CLPS CMTM2 CMTM3 CMTR2 CNBP CNDP2 CNN2 CNNM3 CNOT1 CNOT10 CNST CNTFR CNTN4 CNTNAP4 CNTROB COCH COL12A1 COL13A1 COL18A1 COL25A1 COL26A1 COL4A6 COLEC11 COMMD6 COMMD7 COMT COPA COPS3 COPS4 COPZ1 COQ10A CORO1B CORO7 COX15 CPEB2 CPNE7 CPSF4 CPXCR1 CR1 CRB1 CREB1 CREBRF CRELD1 CRIP2 CRISP1 CRISP3 CRK CRLS1 CRTAC1 CRTC3 CSF1 CSN1S1 CSNK1E CSNK1G3 CSPG5 CSRP1 CTBP1 CTCF CTDSPL CTNNA2 CTNNA3 CTNS CTPS2 CTSS CTTN CTU2 CUL4B CUL7 CUX1 CXCL12 CXCR2 CXCR4 CYB561 CYB5A CYBRD1 CYFIP2 CYP21A2 CYP3A43 CYP3A5 CYRIB DACH2 DAGLB DALRD3 DAOA DAXX DAZAP1 DBI DBNL DCAF1 DCAF11 DCAF17 DCAF6 DCLK2 DCP2 DCTN1 DCUN1D4 DDC DDO DDX17 DDX19B DDX21 DDX31 DDX39B DDX3X DDX6 DEF8 DEFB119 DENND1A DENND2B DENND2C DEPDC7 DERL1 DFFA DGKA DGUOK DHFR2 DHPS DHRS1 DHRS12 DHRS4L2 DHX30 DHX35 DHX36 DHX40 DIAPH1 DIAPH2 DIAPH3 DIPK1A DIS3L DISC1 DKC1 DKK3 DLG4 DLGAP1 DLST DMAC2 DMBT1 DMP1 DMTN DNAAF10 DNAH14 DNAI4 DNAJA3 DNAJB2 DNAJC10 DNAJC2 DNAJC28 DNASE2B DNM1 DOHH DOK1 DOK3 DOP1A DPH6 DPP10 DPP6 DPYD DPYSL3 DPYSL5 DROSHA DSCAM DSTN DTWD1 DTX2 DUOXA1 DUSP6 DYDC1 DYNC1I2 DYRK1A DYSF E2F5 E2F8 EBAG9 ECD ECI2 ECM1 ECSIT EDARADD EDEM2 EDN3 EDRF1 EEF1B2 EEF1E1 EFCAB5 EFEMP1 EFHD1 EGF EGFL7 EHMT1 EI24 EIF2AK1 EIF2AK2 EIF2B3 EIF3B EIF3L EIF4G2 EIF4G3 EIF6 ELAPOR1 ELAVL2 ELAVL4 ELF1 ELF2 ELK1 ELK4 ELMO1 ELN ELOB ELOC EMCN EMID1 EML1 ENG ENKUR ENOSF1 ENPP2 ENSA ENTPD1 ENTREP1 EOLA1 EPB41 EPB41L1 EPB41L4B EPHA5 EPHB2 EPHX2 EPHX3 EPS15 EPS8L1 ERAP2 ERBB3 ERBIN ERC1 ERCC2 ERLEC1 ERP29 ERVW-1 ESRP1 ESS2 ETFA ETS2 ETV3 EVC2 EWSR1 EXOC7 EXOG EXOSC9 EYA1 EZH2 F8 F8A1 FAAP20 FAM133B FAM193A FAM9A FAN1 FANCD2 FANCL FARP1 FASTK FASTKD2 FASTKD4 FBLIM1 FBXL20 FBXO16 FBXO17 FBXO22 FBXO3 FBXO34 FBXO38 FBXO9 FBXW12 FCAR FCER2 FCGR3B FCGRT FCMR FCRLA FDPS FERMT2 FEZF1 FGD3 FGF8 FGFR1OP2 FGFR2 FGFRL1 FGR FHIP2A FHL2 FIBCD1 FIBP FIMP1 FIP1L1 FKBP1A FLAD1 FLI1 FLII FLNB FLNC FLT3LG FLYWCH1 FMNL3 FMO5 FMR1 FN1 FOXJ3 FOXO4 FOXP1 FOXP2 FPGS FRMD6 FSCN2 FTCD FUT8 FXR1 FXYD3 FXYD6 FYN FZR1 G3BP2 G6PC2 GAB1 GABPB1 GABRA2 GABRG3 GAGE1 GALE GALNT14 GANAB GAPDH GAS6 GAS7 GATA3 GBA1 GCFC2 GCLC GCOM1 GDAP2 GDI2 GDPD1 GEMIN2 GEMIN8 GEN1 GFI1 GFOD1 GFRA2 GGA3 GGCX GHDC GHR GKAP1 GLB1 GLE1 GLG1 GLIPR1L2 GLMP GLT8D1 GLUL GMEB1 GMPPA GNAT1 GNG2 GNG4 GNGT2 GNL3L GNRH1 GOLGA3 GOLGA4 GOLM2 GON4L GORAB GORASP2 GOSR2 GP6 GPAM GPATCH4 GPBP1 GPD2 GPN3 GPR137 GPR161 GPRASP2 GPSM1 GPX4 GRB2 GREB1 GRHL3 GRIA2 GRIA3 GRIN1 GRK4 GSE1 GSN GSR GTF2A1 GTF2H1 GTF2IRD1 GTPBP8 GYG1 GYPC GYPE GZMH H1-2 H2AC12 HADH HAGH HARS1 HAUS6 HAUS8 HAVCR1 HBP1 HCCS HDAC11 HDAC7 HDAC8 HDAC9 HDLBP HEATR4 HERC6 HERPUD1 HHAT HHIPL1 HIBCH HILPDA HIPK1 HIPK2 HIPK3 HLCS HM13 HMBOX1 HMGA1 HMGB2 HMGN3 HMMR HMOX2 HNF4A HNRNPA1 HNRNPAB HNRNPC HNRNPD HNRNPH2 HNRNPLL HNRNPM HNRNPR HOMER2 HPCAL1 HPD HPSE HS2ST1 HSD11B1L HSD17B4 HSD3B2 HSDL1 HSDL2 HSPA1A HTR3D HTR3E HYDIN HYI HYOU1 ID1 IDH3G IDS IFI27L1 IFI6 IFIT1 IFNLR1 IFRD1 IFT38 IFT46 IFT80 IGF2 IGSF1 IGSF8 IKBKB IKZF2 IL17RE IL1R2 IL32 IL33R IL37 IL4R IL5RA IL6R IL6ST ILF2 ILF3 ILRUN IMMP2L IMMT ING4 INPP5D INPP5F INSIG1 INSR INTS14 IQCJ-SCHIP1 IQCN IRAK1 IRX2 ISLR ITGA7 ITGAM ITM2A ITM2C ITPK1 ITPRIP ITSN1 IVD JAG2 JAM3 JARID2 JMJD6 JMJD7-PLA2G4B KANK2 KARS1 KAZN KCNC1 KCNH2 KCNIP3 KCNIP4 KCNJ11 KCNK2 KCNK7 KCNN3 KCNRG KCNT1 KCP KDELR2 KDELR3 KDM1A KDM2A KHK KIAA0040 KIAA0930 KIAA1191 KIAA1217 KIAA1549 KIF13A KIF18B KIF1A KIF1B KIF22 KIF25 KIFAP3 KIR2DL4 KIRREL2 KITLG KLF6 KLF7 KLF8 KLHDC9 KLHL23 KLK10 KLK7 KLRC3 KLRK1 KMT2A KMT2E KMT5B KNSTRN KRAS KRCC1 KREMEN1 KREMEN2 KRT6B KRT8 KRTAP17-1 KRTAP20-2 KYAT1 L1TD1 LAIR1 LAIR2 LAMA4 LAMC2 LAMP2 LANCL1 LARP1B LARP6 LASP1 LAX1 LCE1F LCE3C LCMT1 LDB1 LDB2 LEPR LEPROT LETM2 LFNG LGALS12 LGALS3 LGALS8 LIG3 LIG4 LILRA2 LILRB1 LILRB3 LILRB5 LIPA LMAN2L LMNA LPIN1 LPO LPP LRBA LRCH1 LRCH2 LRP12 LRRC36 LRRC73 LRRC75A LRRC8D LRRFIP1 LRTOMT LSM4 LSR LST1 LTAP1 LTBP3 LUC7L LUC7L2 LUC7L3 LUZP1 LY6E LYPD1 LYPD6 MACROH2A1 MAD1L1 MAD2L2 MADCAM1 MADD MAEA MAF MAGED1 MAGED2 MAGI1 MAL MAN2B1 MANBAL MAP1LC3A MAP2K5 MAP3K20 MAP3K3 MAP3K7 MAP7D3 MAPK14 MAPK3 MAPK8IP3 MAPK9 MAPKAP1 MAPKAPK5 MAPRE2 MARF1 MARK2 MARK3 MARVELD3 MAT2B MATN2 MATN4 MAVS MAZ MBD4 MBIP MBNL2 MBOAT7 MCM7 MCRS1 MDGA2 MDK MDM4 ME2 MED22 MED23 MED24 MED8 MEF2A MEF2C MEGF10 MEGF8 MEIOB MEN1 MET METTL1 METTL13 METTL26 MEX3D MFAP3 MFSD2A MGAT3 MGST2 MIA2 MIB2 MICA MICOS10 MID1IP1 MID2 MIER1 MIGA1 MINDY1 MINK1 MIS12 MKI67 MKNK1 MKRN1 MKRN2 MLF1 MLH1 MLH3 MLST8 MNX1 MOB4 MOG MOGS MOK MORC4 MORF4L2 MOV10 MPND MPPED2 MPZL1 MRAS MRFAP1 MRGPRF MRI1 MROH9 MRPL21 MRPL22 MRPL24 MRPL33 MRPL35 MRPL4 MRPL42 MRPL43 MRPL55 MRPS11 MRPS33 MS4A12 MS4A14 MS4A15 MS4A3 MSI2 MSMB MSMO1 MSRA MSRB3 MST1R MSTO1 MTA1 MTFR1 MTFR1L MTHFS MTIF2 MTMR14 MTRF1L MTRFR MTX1 MUC1 MUC20 MUC7 MUSK MVP MXD3 MYB MYCBPAP MYH10 MYL9 MYNN MYO18A MYO1C MYO3B MYOCD MYZAP N4BP2L1 NAA16 NAA60 NABP1 NACA NAE1 NASP NAV1 NAV2 NBR1 NCAM1 NCDN NCK2 NCKAP1L NCKAP5 NCOA1 NCOA6 NCR1 NCR2 NCS1 NDE1 NDRG2 NDRG3 NDRG4 NDUFA12 NDUFB4 NDUFB6 NDUFC2 NEBL NECAB3 NECTIN2 NEFM NEK4 NEK6 NEMP1 NET1 NF2 NFASC NFIA NFKB2 NFU1 NFX1 NFYA NFYC NGDN NHP2 NIBAN3 NIPA2 NIPAL4 NIPSNAP1 NIT1 NKAPD1 NKD2 NLRC4 NLRX1 NOL4 NOL8 NOMO3 NOP2 NOS1 NOXA1 NPAS3 NPL NPTN NR1H2 NR2E3 NR2F2 NR3C2 NR6A1 NRCAM NRDC NRG3 NRP1 NRXN1 NRXN3 NSA2 NSD1 NSFL1C NSMAF NSMCE4A NSUN4 NSUN5 NTM NTNG1 NUDCD1 NUDT16 NUDT9 NUP155 NUP62 NUP93 NUPR1 NUSAP1 NUTM2G NXPE3 OASL ODF2 OGA OLFM1 OPA3 OPRL1 OR10H3 OR2L8 OR2T12 OR4M2 ORC3 ORC4 OSBPL8 OSCAR OSTC OTOA OTUD4 P2RX2 P2RX6 P3H1 P4HTM PABPC3 PACRG PACSIN2 PAFAH1B3 PAIP2 PAK6 PALM PALM2AKAP2 PAMR1 PAN2 PANK1 PANK2 PAPPA2 PAQR6 PARD3 PARN PARP2 PARVB PATZ1 PAX6 PAX8 PCCA PCDH11X PCDHGC3 PCGF5 PCK2 PCLAF PCLO PCSK6 PCYT2 PDCD10 PDCD4 PDCD6 PDE11A PDE4B PDE4C PDE4DIP PDE9A PDGFA PDHA1 PDHB PDK2 PDLIM3 PDPK1 PDPN PEG10 PEMT PEPD PES1 PEX11B PFDN5 PFKFB2 PFKFB3 PFKP PGAM5 PGAP2 PGM1 PGPEP1L PHACTR4 PHB2 PHETA1 PHF1 PHF10 PHF21B PHF8 PHKA1 PHKG2 PHLDB1 PHOSPHO2 PIAS2 PICALM PIGT PIGX PIK3R4 PIKFYVE PILRA PIN4 PIP4K2C PIP5K1A PIWIL1 PIWIL3 PKD1 PKD2L1 PKIA PKN1 PLAT PLB1 PLCE1 PLCL2 PLEC PLEKHA1 PLEKHA4 PLEKHB1 PLEKHG5 PLEKHS1 PLG PLIN3 PLP1 PLPPR3 PLRG1 PLSCR3 PMF1 PMS1 PNISR PNPLA7 PNPLA8 POC1B PODNL1 PODXL POGZ POLD1 POLR3E POMGNT1 POMT1 PON2 POP5 PORCN POTEA POU2AF3 PPEF1 PPFIA1 PPFIBP1 PPIE PPIL2 PPM1A PPM1B PPM1M PPME1 PPOX PPP1CB PPP1CC PPP1R12B PPP1R14A PPP1R14D PPP1R16B PPP1R18 PPP1R1B PPP1R8 PPP2R2C PPP2R5D PPP3CA PPP3CB PPP3CC PPP5C PPP6C PPT1 PRAP1 PRB4 PRCP PRDM10 PRDM16 PRDM2 PRDM7 PRDX1 PRELID1 PRELID3B PREPL PREX2 PRG4 PRKACB PRKAG1 PRKAR1A PRKAR1B PRKCB PRKCD PRKRA PRMT2 PRMT7 PRODH PRPF4 PRPS1 PRPS2 PRR29 PRR4 PRRT4 PRSS21 PRXL2A PSD PSEN1 PSEN2 PSIP1 PSMA1 PSMA4 PSMA5 PSMA8 PSMD10 PSMD13 PSMD9 PSME3 PSMF1 PSRC1 PTAFR PTBP1 PTCH2 PTGES3L-AARSD1 PTGR1 PTGR2 PTGS1 PTK2B PTP4A2 PTPN5 PTPN6 PTPRA PTPRC PTPRE PTPRF PTPRJ PTPRK PTPRN2 PTPRS PTPRT PTPRZ1 PUF60 PUS1 PWWP2B PYCARD PYCR2 QKI QRICH1 QSOX1 QTMAN RAB27A RAB2A RAB35 RAB3IP RAB43 RAB4A RAB5B RAB5C RAB6A RABEPK RABGAP1L RABL6 RAD51C RAE1 RAET1E RAI14 RALGAPA1 RALGDS RALYL RANBP3 RAP1A RAP1B RAP1GAP RAP1GAP2 RAP1GDS1 RARRES1 RASGRF1 RASGRP3 RASSF1 RASSF2 RASSF5 RASSF8 RBBP4 RBBP5 RBBP6 RBBP7 RBFOX1 RBIS RBM12 RBM19 RBM23 RBM38 RBM4 RBM41 RBM6 RBMXL1 RBP1 RBPJ RCAN3 RCC1 RCC2 RCE1 RD3 RDX REC8 REG3G REG4 RELA RELT REPIN1 REPS2 RERE REST RETN RFC1 RFC2 RFC4 RFPL2 RFX3 RFXANK RGL3 RGS12 RGS4 RGS8 RHBDD1 RHD RIMBP3B RIMS1 RIMS2 RIPOR1 RIPOR2 RIT2 RLIM RMDN2 RMND1 RNASE1 RNF166 RNF19A RNF19B RNF216 RNF24 RNF32 RNF39 RNF4 RNF40 RNF41 RNF7 RNFT2 RNH1 RNLS ROPN1L ROR1 RORC RPGRIP1L RPL14 RPL17-C18orf32 RPL36A RPL36A-HNRNPH2 RPL38 RPL9 RPN2 RPP38 RPS6KA1 RPS6KA2 RPS6KB1 RPS6KC1 RRAGC RRAS2 RRBP1 RREB1 RRM2B RRP12 RSPH10B RSPH9 RSPO4 RSRC1 RTEL1 RTKN RTN3 RTN4 RUBCN RUNX1 RUNX3 RWDD1 RXFP2 RXRG RYK RYR1 RYR3 S100A13 S100PBP S1PR3 SAFB SAMD8 SAP30L SAR1B SAXO6 SBSN SCAMP3 SCAPER SCARB1 SCARF2 SCEL SCIMP SCMH1 SCN1A SCN4B SCNM1 SCP2 SCRIB SCRN2 SCRN3 SCUBE2 SCYL3 SDC1 SDK1 SEC11A SEC13 SEC14L1 SEC24C SEC31A SELENON SELENOP SELPLG SEM1 SEMA3B SEMA3E SEMA4B SENP1 SENP6 SERF1A SERINC2 SERINC3 SERINC4 SERPINA9 SERPINB2 SERPINF2 SERPINH1 SESN3 SET SETBP1 SETD6 SETDB1 SEZ6L SF3B1 SFI1 SFMBT2 SFSWAP SGCE SGK3 SGSM2 SH2B1 SH2D2A SH3BGR SH3BP2 SH3GLB1 SH3YL1 SHANK2 SHC1 SHISA5 SHMT2 SIGLEC11 SIGLEC6 SIN3A SIRAL2 SIRPA SIVA1 SLA SLAMF9 SLC12A2 SLC12A5 SLC13A2 SLC16A5 SLC1A4 SLC1A6 SLC22A17 SLC23A2 SLC25A11 SLC25A26 SLC25A3 SLC25A36 SLC28A1 SLC29A3 SLC29A4 SLC2A6 SLC2A9 SLC35A1 SLC35A3 SLC37A3 SLC39A1 SLC39A11 SLC39A14 SLC39A4 SLC39A7 SLC3A2 SLC41A3 SLC43A1 SLC44A5 SLC4A11 SLC4A2 SLC4A3 SLC4A5 SLC67A1 SLC6A12 SLC6A6 SLC7A6 SLC9A7 SLC9A8 SLF2 SLFN11 SLFNL1 SLIT3 SLX1A SMAP1 SMARCA1 SMARCA4 SMARCC2 SMARCD1 SMG6 SMG7 SMIM19 SMIM29 SMPD4 SMPDL3B SMUG1 SMURF1 SNCAIP SNCB SNRK SNRPB SNU13 SNUPN SNX1 SNX11 SNX12 SNX15 SNX17 SNX20 SOAT1 SOCS5 SOD2 SORBS1 SP140 SP3 SPAG1 SPATA33 SPDYA SPECC1L SPEF2 SPG7 SPINK5 SPINT2 SPMAP2 SPMIP8 SPN SPOCK3 SPRED2 SPSB2 SPTAN1 SPTBN1 SQSTM1 SREBF1 SRP54 SRPK3 SRSF1 SRSF10 SRSF2 SRSF5 SRSF7 SSBP3 SSBP4 SSC5D SSX2IP ST7 ST7L STAP2 STAT3 STAT4 STAT6 STAU2 STIM2 STK24 STOM STOML1 STPG1 STRA6 STRBP STRN4 STX10 STX2 STXBP2 STXBP5 SUCO SUFU SUGP2 SUMO2 SUN1 SUSD4 SV2B SVOPL SWT1 SYK SYNE1 SYNGR1 SYT15 SYT2 SYTL5 SYVN1 TAC4 TACR1 TADA2A TAF1 TAF12 TAF15 TAF1C TAF5L TAF6 TAGLN TANC1 TAOK1 TARS1 TASOR TATDN1 TATDN3 TAX1BP3 TBC1D31 TBC1D5 TBC1D9B TBCEL TBP TBX1 TBXT TC2N TCEAL3 TCEAL6 TCEAL8 TCEAL9 TCF20 TCF3 TCF7L2 TCHP TCIRG1 TCP1 TCTN3 TDRD3 TECPR2 TEF TENM1 TENT2 TENT5D TERT TEX101 TEX11 TFCP2 TFDP2 TFR2 TGFBR2 TGFBR3 TGIF1 TGIF2 TGM5 TGOLN2 TH THADA THAP7 THEMIS2 THOC5 THOC6 THRA THTPA THYN1 TIA1 TINAGL1 TINF2 TIRAP TJAP1 TJP1 TLE5 TLE6 TLL1 TLX1 TM4SF18 TMC4 TMCC1 TMEM116 TMEM126A TMEM126B TMEM127 TMEM130 TMEM134 TMEM14B TMEM164 TMEM167B TMEM169 TMEM176B TMEM178A TMEM184B TMEM185A TMEM217 TMEM218 TMEM235 TMEM237 TMEM25 TMEM250 TMEM259 TMEM51 TMEM67 TMEM71 TMEM80 TMEM87A TMEM98 TMIGD2 TMIGD3 TMPRSS3 TNFAIP3 TNFRSF10B TNFRSF18 TNFRSF8 TNFSF8 TNIK TNNT1 TNPO3 TOM1 TOR1AIP2 TP53 TP53BP1 TP53BP2 TP63 TPD52L1 TPD52L3 TPGS2 TPM1 TPO TPPP3 TRAP1 TRAPPC11 TRAPPC2 TRAPPC3 TRAPPC6A TRAPPC6B TRAPPC9 TREML1 TRIM22 TRIM26 TRIM37 TRIM54 TRIM65 TRIM69 TRIM7 TRIOBP TRMT1 TRPC7 TRPM1 TRPM6 TRPV4 TRRAP TSC1 TSC2 TSC22D3 TSEN2 TSGA10 TSPAN14 TSPAN17 TSPAN3 TSPO TTC14 TTF1 TTLL10 TTPAL TTYH1 TUB TUBA1A TUBB TULP3 TULP4 TUSC3 TUT4 TUT7 TXNL4B TXNRD3 TYROBP U2AF1L4 U2AF2 UACA UBA1 UBE2A UBE2I UBE2V1 UBOX5 UBP1 UBQLN1 UCHL3 UCKL1 UGP2 UGT2B10 UGT2B28 UGT2B7 UHMK1 UNC45A UNC80 UNKL UPF3A UPK3A UQCC1 UQCR10 UQCRB URM1 UROC1 USF2 USP1 USP10 USP14 USP19 USP3 USP39 USP4 USP43 USP48 USP6NL VAMP1 VANGL1 VASH2 VAV1 VAX1 VCF2 VCL VDAC2 VENTX VGLL4 VHL VPS13D VPS16 VPS37A VPS41 VPS53 VPS54 VRK2 VRK3 VTCN1 WASF2 WASHC2C WDR1 WDR13 WDR20 WDR25 WDR26 WDR4 WDTC1 WFS1 WHR1 WIPI2 WLS WNK3 WRAP53 WT1 WTAP WWP2 WWTR1 XCR1 XPNPEP1 YBX3 YIPF5 YIPF6 YME1L1 YPEL5 YTHDF2 ZAP70 ZBED5 ZBTB18 ZBTB33 ZBTB40 ZBTB43 ZC3HAV1 ZC4H2 ZDHHC9 ZEB1 ZFAND2B ZFAND6 ZFHX3 ZFP64 ZFX ZFYVE27 ZFYVE28 ZGPAT ZIM2 ZMAT4 ZMYM3 ZMYND11 ZMYND8 ZNF146 ZNF174 ZNF2 ZNF20 ZNF211 ZNF233 ZNF276 ZNF280D ZNF317 ZNF32 ZNF326 ZNF334 ZNF37A ZNF382 ZNF384 ZNF410 ZNF419 ZNF423 ZNF444 ZNF451 ZNF512 ZNF534 ZNF557 ZNF565 ZNF568 ZNF577 ZNF619 ZNF638 ZNF644 ZNF655 ZNF700 ZNF707 ZNF746 ZNF805 ZNF816 ZNF839 ZSCAN18 ZSWIM8 ZWINT ZXDC ZYX
Column: ACEL-24-e70254-s003.xlsx-Multiple_Isoforms-Genes_with_multiple_isoforms_Related_to_Figure_3; ACEL-24-e70254-s002.xlsx-Multiple_Isoforms-Genes_with_multiple_isoforms_Related_to_Figure_3

Paper: PMC12686577
